Paper: PMC9381954
Gene lists read by software from the paper's tables and supplementary files (Rummagene). Names were converted to human gene symbols, whatever the organism studied; row order is not kept.

Column: falgy-03-981126.nxml--Subsets
Genes (5): LAG3 KLRK1 CD44 IL7R CCR5
